Source: Rummagene, which extracts columns of genes from supplementary tables. Genes are given as human symbols even where the study used another organism, and not in the table's order.

Genes (9): ACTB, AMH, BAX, BMP2, BMP6, CYP19A1, FSHR, GAPDH, LHCGR
Column: genes-10-01038.nxml--Gene_Symbol
Caption: by Sangon Biotech (Beijing, China). The primer sequences used for qRt-PCR are shown in **Table 1**  Primers sequence for qRT-PCRAMHAMHR llBMP2BMP6CYP19A1FSHRLHCGRBAXGAPDHACTB

Paper: PMC6947534
